Paper: PMC10881435
Source: Rummagene, which extracts columns of genes from supplementary tables. Genes are given as human symbols even where the study used another organism, and not in the table's order.

Column: mmc4.docx-0-Items
Genes (9): CD79A, C3, HP, UBN1, BLOC1S3, CRP, ESR1, C4A, CD40LG
